Paper: PMC3977558
Source: Rummagene, which extracts columns of genes from supplementary tables. Genes are given as human symbols even where the study used another organism, and not in the table's order.

Column: NP2014-610343.nxml--Microglia_secreted
Caption: produced by microglia and known to act on neuroprogenitor proliferation can be found in **Table 1**  Summary of factors secreted by microglia and the potential effect they have on neuroprogenitors in vitroBDNFEGFFGFβGDNFIGF-1IL-1βIL-6IL-7IL-11NT-4PDGFTGFβ
Genes (8): IL1B IL6 BDNF GDNF IL11 NTF4 EGF IL7

Column: NP2014-610343.nxml--NPC_secreted_factors
Genes (6): IL1B IL6 BDNF NGF VEGFA TNF
